Paper: PMC10031488
Gene lists read by software from the paper's tables and supplementary files (Rummagene). Names were converted to human gene symbols, whatever the organism studied; row order is not kept.

Column: mmc1.docx-9-Number
Caption: Multimedia component 1
Genes (9): ATP5PF, F10, F11, F2, F3, F5, F7, F8, F9

Column: mmc1.docx-11-No
Caption: Multimedia component 1
Genes (8): BAG6, C6orf47, CLIC1, GPANK1, MSH5, PPT2, PRB3, WHR1
